Paper: PMC12777394
Gene lists read by software from the paper's tables and supplementary files (Rummagene). Names were converted to human gene symbols, whatever the organism studied; row order is not kept.

Column: 40246_2025_Article_873.nxml-Table_3-Gene
Genes (15): APC, ATM, BMPR1A, BRCA1, BRCA2, CDH1, CHEK2, MLH1, MSH3, MSH6, MUTYH, PALB2, PMS1, PMS2, TP53
